Paper: PMC10862731
Source: Rummagene, which extracts columns of genes from supplementary tables. Genes are given as human symbols even where the study used another organism, and not in the table's order.

Column: nihpp-2024.01.29.577409v1.nxml-Table_4-Gene
Genes (15): ACTB, BCL2L11, C1QBP, CHMP5, EP300, ERG, HES1, HK2, LDHA, MYC, NOTCH1, NR3C1, PHB1, TCF7, XBP1
